Paper: PMC4995622
Gene lists read by software from the paper's tables and supplementary files (Rummagene). Names were converted to human gene symbols, whatever the organism studied; row order is not kept.

Column: 12977_2016_293_MOESM2_ESM.xls-analysis_output-Suppemental_Table_1_Transcripts_differentially_expressed_by_CCR6_DP_or_Th17_vs_CCR6_DN_cells
Genes (2053): AAGAB AARSD1 ABCA1 ABCB7 ABCE1 ABCF1 ABCF2 ABCG1 ABHD11 ABI1 ABL1 ABLIM1 ABRAXAS1 ABTB1 ABTB3 ACACA ACAD11 ACAD8 ACAD9 ACAP1 ACER3 ACOT1 ACOT7 ACOX3 ACP5 ACSL1 ACSS2 ACTL6A ACTN4 ACTR1A ACTR1B ACVR1B ADAP1 ADAT1 ADCY1 ADCY3 ADD3 ADGRG5 ADHFE1 ADM ADM2 ADORA2B ADRM1 AEN AFG2B AFG3L2 AGFG1 AGPAT3 AGTPBP1 AHCTF1 AHSA1 AIF1 AIFM1 AIG1 AIMP2 AK1 AKAP7 AKIRIN1 AKR7A2 AKR7A3 ALDH4A1 ALDH6A1 ALDOA ALDOC ALG1 ALG13 ALG14 ALG3 ALKBH7 ALOX5AP ALPK1 ALPP ALYREF AMD1 AMT ANAPC1 ANAPC11 ANAPC7 ANKLE1 ANKMY2 ANKRA2 ANKRD12 ANKRD28 ANKRD30B ANKRD35 ANKRD37 ANKRD39 ANKRD54 ANKRD9 ANKZF1 ANTKMT ANXA2 AP1B1 AP3S1 AP4E1 APBB3 APH1B APOBEC3F APP APPBP2 APRT ARAP3 ARHGAP10 ARHGAP15 ARHGAP9 ARHGDIA ARHGEF10 ARHGEF7 ARID3A ARID4B ARID5B ARL16 ARMC6 ARMCX2 ARPC1B ARPC4 ARSB ASCC1 ASCC2 ASCC3 ASCL2 ASF1B ASGR1 ASPSCR1 ATAD3A ATAD3B ATG12 ATG7 ATIC ATM ATOSA ATP1A1 ATP1B3 ATP23 ATP2A2 ATP2C1 ATP5F1B ATP6V0A4 ATP6V0B ATP6V0C ATP6V0D1 ATP6V0E2 ATP6V1G1 AUH AVEN AVPI1 AZI2 B3GALT4 B3GAT3 BABAM2 BACH2 BAG3 BAIAP2L1 BANF1 BAX BAZ1A BAZ1B BBS2 BCAS4 BCAT1 BCCIP BCKDHA BCKDK BCL2 BCL2L1 BCL6 BCL7B BCLAF1 BCS1L BEND5 BEX2 BEX3 BEX4 BHLHE40 BIN1 BIRC2 BIRC5 BLOC1S5 BLOC1S6 BLTP2 BLVRB BLZF1 BMS1 BNIP3 BNIP3L BOLA2 BOP1 BPGM BRD7 BRI3BP BRIX1 BRMS1 BRSK1 BSG BSPRY BTAF1 BTBD10 BTBD2 BTBD6 BTG1 BTG2 BTN3A2 BYSL C1QBP C1QTNF6 CA2 CA5B CA9 CAB39 CACNA1I CACNA2D4 CACNB3 CACYBP CAD CALHM6 CALM1 CALU CAMLG CAPN12 CAPN2 CARS1 CASP3 CASP4 CASP8 CASP9 CAST CASZ1 CATSPER2 CAVIN1 CBLB CBLN3 CBS CBX6 CBX7 CCAR2 CCBE1 CCDC106 CCDC124 CCDC125 CCDC137 CCDC28A CCDC85B CCDC86 CCL1 CCL4L2 CCNA2 CCNB1IP1 CCND2 CCNE1 CCNE2 CCNG2 CCNQ CCR2 CCR4 CCR7 CCSER2 CCT2 CCT3 CCT4 CCT5 CCT6A CCT7 CD247 CD27 CD28 CD300A CD320 CD37 CD4 CD40LG CD48 CD53 CD55 CD69 CD7 CD70 CD72 CD83 CD96 CDAN1 CDC123 CDC14B CDC20 CDC25A CDC25C CDC34 CDC45 CDCA4 CDK11A CDK11B CDK19 CDK4 CDK9 CDKN1B CDKN2A CDRT4 CENPB CENPM CEP152 CEP55 CEP78 CERS2 CFAP36 CFAP74 CFD CFL1 CFLAR CHAC2 CHAF1A CHAF1B CHAMP1 CHCHD10 CHCHD4 CHCHD7 CHD2 CHEK1 CHERP CHMP5 CHMP6 CHN1 CHORDC1 CHPT1 CHRAC1 CHRNA5 CHTF18 CHUK CIAPIN1 CIITA CIRBP CKAP5 CKB CLCN7 CLDN12 CLEC2B CLIC4 CLK1 CLPTM1 CLPTM1L CLSPN CLTA CLTB CLYBL CMIP CMTM6 CMTM8 CNDP2 CNIH1 CNOT8 CNOT9 CNPY2 COLGALT1 COMMD6 COMTD1 COPA COPS6 COPS7B COQ10B COQ3 CORO1B CORO2A COX17 CPNE3 CPSF2 CPSF4 CRADD CREB1 CRELD1 CRELD2 CRK CRY1 CSE1L CSF2 CSF2RA CSK CST7 CTBS CTCF CTH CTNS CTPS1 CTSB CTSC CTU2 CUL1 CUL2 CUL4B CUTA CXCL8 CXCR3 CXCR4 CXCR5 CYB561A3 CYB561D2 CYB5D2 CYB5R2 CYC1 CYP1B1 CYTH4 CYTIP DARS2 DBNDD2 DBNL DBP DCAF12 DCDC2B DCP2 DCTD DCTPP1 DDA1 DDB1 DDHD2 DDI2 DDIT3 DDIT4 DDIT4L DDT DDX1 DDX10 DDX18 DDX19A DDX21 DDX28 DDX31 DDX39A DDX46 DDX49 DDX5 DDX50 DDX54 DDX55 DDX56 DEGS1 DENND11 DENND6B DGKA DHCR24 DHDDS DHRS1 DHRS11 DHX15 DHX29 DHX30 DHX32 DHX33 DHX35 DHX37 DHX40 DHX58 DHX9 DIXDC1 DKC1 DMC1 DNAAF5 DNAH1 DNAJA1 DNAJA3 DNAJB11 DNAJB2 DNAJC4 DNAJC9 DNASE2 DNLZ DNMT1 DNMT3A DOLK DOLPP1 DPAGT1 DPCD DPEP2 DPF2 DPH2 DPH3 DPM3 DPP3 DPP4 DPP9 DPYSL2 DPYSL4 DRC9 DTWD2 DUS1L DUS3L DUSP14 DUSP16 DUSP19 DUSP3 DUSP4 DUSP5 DUT DYNC2I1 DYNC2I2 DYNLL1 DYNLL2 DYNLT2B E2F2 E2F3 E2F6 E4F1 EBNA1BP2 ECE2 ECH1 ECHDC2 ECI2 EDARADD EDEM1 EED EEF1AKMT3 EEF1B2 EEF1E1 EEF2K EEF2KMT EFEMP2 EFHD2 EFR3A EFTUD2 EGLN1 EGR1 EGR3 EHD4 EI24 EID2B EID3 EIF2B1 EIF2B2 EIF2B3 EIF3B EIF3J EIF4A1 EIF4A3 EIF4EBP3 EIF4G1 EIF4G2 EIF4G3 EIF5B ELAC2 ELF1 ELOB ELOVL1 EMC6 EMC8 EMG1 EMILIN2 ENO2 ENPP2 ENTR1 EPHX2 EPSTI1 ERAP2 ERCC5 ERI1 ERI3 ERO1A ESRRA ESYT2 ETF1 ETFRF1 ETS1 ETV6 EVI2A EVI2B EWSR1 EXO1 EXO5 EXOC6 EXOSC2 EXOSC3 EXOSC4 EXOSC6 EZH2 F2R FAABTP FAAH2 FAM110A FAM117B FAM120B FAM13A FAM149B1 FAM162A FAM168B FAM24B FAM43A FAM53B FAM86B1 FANCE FAR2 FARSA FASTKD1 FASTKD4 FASTKD5 FBLN5 FBLN7 FBXL18 FBXL6 FBXO11 FBXO15 FBXO22 FBXO34 FBXW2 FBXW5 FCAR FCF1 FCGRT FCMR FDFT1 FDPS FDX2 FEM1A FEM1C FEN1 FES FEZ1 FGF11 FHL2 FIBP FKBP14 FKBP4 FLAD1 FLNA FLOT1 FMC1 FOXM1 FOXO4 FSCN1 FSD1 FTSJ1 FTSJ3 FUBP3 FUS FUT7 FXR1 FXYD5 FYB1 FYN G3BP1 GADD45G GAPDH GAR1 GART GATA3 GATAD2A GBE1 GBP2 GBP5 GCA GCHFR GCN1 GCSAM GDPD3 GEMIN4 GEMIN6 GFI1 GFM1 GFUS GGPS1 GIMAP1 GIMAP2 GIMAP4 GIMAP5 GIMAP7 GIMAP8 GINS3 GJB2 GK GLA GLCCI1 GLG1 GLIPR2 GLRX2 GLRX5 GLS GLYR1 GMFB GMFG GMPPB GMPR2 GNA15 GNE GNG4 GNL1 GNL3 GNL3L GNLY GNPTAB GOLGA3 GOLGA8B GOT2 GPAA1 GPATCH4 GPBP1 GPI GPR160 GPR18 GPR183 GPR19 GPR55 GPR65 GPS1 GPS2 GPSM1 GPSM3 GRAMD4 GRAP2 GRIPAP1 GRK5 GRK6 GRWD1 GSDMB GTF2A2 GTF3C2 GTF3C6 GTPBP4 GTSE1 GUF1 GYPC GZMM H2AC18 H2AC19 H2AC20 H2AC6 H2AJ H2AX H2BC5 HACD1 HACD3 HAUS4 HAUS7 HAVCR2 HBP1 HCFC1 HCFC1R1 HCST HDHD5 HEATR1 HEBP1 HEBP2 HECA HELLS HERC2 HIF1A HIGD1A HLA-DPA1 HLA-DQA1 HLTF HMBS HMGCL HMGCS1 HMGN2 HMOX1 HNRNPA1 HNRNPAB HNRNPC HNRNPH1 HNRNPK HNRNPM HNRNPR HOMER2 HOOK2 HPCAL1 HPCAL4 HPDL HPS1 HRAS HSCB HSD17B10 HSD17B11 HSD17B7 HSH2D HSP90AA1 HSP90AB1 HSP90B1 HSPA14 HSPA4 HSPA5 HSPA8 HSPA9 HSPBAP1 HSPBP1 HSPD1 HSPH1 HYOU1 ICA1 ICAM3 ICMT IDE IDH3A IDO1 IER5 IFFO1 IFI27L2 IFIT2 IFITM1 IFITM2 IFNGR1 IFNGR2 IFRD2 IFT38 IGBP1 IGFLR1 IL10RB IL11RA IL17F IL17RB IL17RD IL18RAP IL23R IL3 IL5 IL9 ILF2 ILF3 ILKAP IMMP2L IMP4 IMPDH1 ING2 INPP4B INSIG1 INSIG2 IP6K1 IPO11 IPO4 IPO5 IRAG2 IRAK1 IRAK2 IRF2BP2 IRF7 IRF9 ISG20 ISOC2 ITGA5 ITGAE ITGAX ITGB1 ITGB3BP ITGB7 ITM2B ITM2C ITPA IVD IWS1 JADE2 JAM3 JARID2 JAZF1 JMJD1C JMJD8 JOSD1 JTB JUN KANSL1 KAT2A KAT2B KBTBD3 KCNH6 KCTD18 KDELR1 KDM3A KDM5B KEAP1 KHNYN KHSRP KIAA0319L KIAA1671 KIF1B KIF3B KIF5B KISS1R KLC1 KLF12 KLF9 KLHL18 KLHL22 KLHL24 KLHL3 KLHL6 KLHL8 KLRB1 KPNA2 KPNA3 KPNA4 KPNA6 KPNB1 KRABD4 KRCC1 L3MBTL2 LACTB2 LAG3 LAGE3 LAMP1 LAMP2 LANCL1 LANCL2 LARP1 LARS2 LAS1L LBR LDAF1 LDLR LEF1 LETM1 LETMD1 LFNG LGALS1 LGMN LIG3 LIMA1 LIMS1 LITAF LLPH LMF2 LMNA LMNB1 LMNB2 LMO4 LMTK3 LPAR2 LPAR5 LPIN1 LPIN2 LRATD2 LRG1 LRP8 LRPAP1 LRPPRC LRR1 LRRC14 LRRC20 LRRC37B LRRFIP1 LRWD1 LSG1 LSM1 LSM10 LSM4 LSM7 LTA4H LTBP4 LTO1 LTV1 LUC7L LUC7L3 LXN LY9 LY96 LYAR LYN LYRM4 LZTR1 MACROH2A1 MAD1L1 MAGED1 MAGED2 MAGT1 MAK16 MAN1B1 MANF MAP1LC3B MAP2K1 MAP3K4 MAP3K8 MAP4K1 MAP7D1 MAPK3 MAPK6 MAPKAPK3 MAPRE1 MARCHF2 MARS2 MAT2A MATCAP1 MAX MB MBD3 MCAT MCL1 MCM10 MCM3 MCM4 MCM5 MCOLN1 MCRS1 MCUR1 ME2 MED22 MED24 MED27 MED7 MEF2D MELK MEOX1 METRNL METTL1 METTL21A MFHAS1 MFN2 MFNG MFSD1 MFSD11 MGAT4A MGST3 MIB2 MIIP MINDY3 MIOS MKI67 MKNK2 MLEC MLLT11 MMP7 MOAP1 MPDU1 MPHOSPH10 MPI MPV17L2 MRFAP1 MRM2 MRPL10 MRPL12 MRPL17 MRPL20 MRPL27 MRPL34 MRPL35 MRPL36 MRPL38 MRPL4 MRPL41 MRPL46 MRPL49 MRPL52 MRPS10 MRPS12 MRPS16 MRPS17 MRPS26 MRPS34 MRTO4 MSC MSI2 MSMO1 MSRB2 MST1 MSTO1 MT1F MT1X MT3 MTHFD1 MTMR11 MTOR MTSS1 MTX1 MUC1 MVB12B MVP MXI1 MYADM MYC MYH9 MYL5 MYL6B MYLIP MYO1G MYOF MZF1 N4BP2L1 N4BP2L2 NAA10 NAA15 NAAA NAALADL1 NABP1 NABP2 NADK NADSYN1 NAE1 NAGPA NAMPT NARF NASP NBL1 NBN NCAPD3 NCBP1 NCKIPSD NCLN NCOA5 NDRG1 NDUFA9 NDUFB2 NDUFS8 NEK6 NELFB NELFCD NEMP1 NETO2 NFATC1 NFKBIB NFKBIZ NFX1 NGLY1 NHERF1 NHLRC3 NHP2 NIBAN1 NIFK NINJ1 NIP7 NIPA2 NIPAL3 NIPSNAP1 NLGN2 NLRP8 NME1 NMT1 NOC2L NOC4L NOD2 NOL11 NOL3 NOL6 NOL7 NOLC1 NOMO1 NOMO2 NOMO3 NOP14 NOP16 NOP2 NOP56 NOS3 NOTCH1 NPC2 NPHP3 NPLOC4 NQO1 NR4A2 NRROS NSMCE1 NSMCE4A NSUN2 NSUN5 NT5DC3 NTHL1 NUBP2 NUCB2 NUCLEOLIN NUDC NUDT14 NUDT16L1 NUDT2 NUDT21 NUDT3 NUDT5 NUDT7 NUP153 NUP210 NUP42 NUP43 NUP93 NUTF2 OCEL1 OCIAD1 ODC1 ODF2L OFD1 OGA OGFOD1 OGT OPLAH OPN3 ORAI1 ORC5 ORC6 OSBPL1A OSM OTUD6B OXR1 OXSM P2RX5 P2RX7 P2RY11 P4HA1 P4HA2 P4HTM PA2G4 PAFAH1B1 PAIP2 PAK1IP1 PAM PAM16 PAN2 PAN3 PAQR4 PARD6A PARP3 PARVG PASK PATL2 PAXIP1 PBX4 PCCA PCED1A PCED1B PCMTD1 PCMTD2 PDCD2 PDCD2L PDCD4 PDCL3 PDE3B PDE4D PDE6B PDE9A PDIA5 PDIA6 PDK3 PDSS1 PDXP PEA15 PELI1 PELI2 PEMT PEPD PES1 PFAS PFDN5 PFKFB3 PFKFB4 PFKP PFN1 PGAM5 PGD PGGHG PGK1 PGM1 PGRMC1 PGRMC2 PHB1 PHF11 PHF19 PHF21A PHF3 PHF5A PHGDH PHYKPL PI16 PIDD1 PIEZO1 PIGK PIGP PIGQ PIGU PIGW PIK3IP1 PIK3R1 PIK3R2 PIN1 PINX1 PITPNA PITPNB PITPNC1 PITRM1 PJA2 PKIA PKMYT1 PKP4 PLAC8 PLAG1 PLCG1 PLCH2 PLD6 PLEKHA2 PLEKHB1 PLEKHG2 PLEKHG3 PLIN2 PLIN3 PLTP PMM1 PMM2 PMPCB PNISR PNMA3 PNO1 PNPLA7 POC1B POFUT1 POFUT4 POGK POLA1 POLA2 POLD2 POLD4 POLDIP2 POLE POLE2 POLE3 POLG2 POLR1C POLR1E POLR1F POLR2D POLR2F POLR2L POLR3B POLR3E POLR3G POLR3GL POLR3H POLR3K POLRMT POMC POMGNT1 POP1 POP5 POP7 PPA2 PPAT PPFIA4 PPFIBP2 PPIL1 PPIL3 PPM1G PPME1 PPP1CA PPP1R3E PPP2CA PPP3R1 PPRC1 PRCP PRDX1 PREB PRELID1 PRICKLE4 PRKCA PRKDC PRMT1 PRMT2 PRMT3 PRMT5 PRMT6 PROK2 PRPF19 PRPF31 PRPF40A PRPF8 PRR7 PRRG2 PSAP PSIP1 PSMB5 PSMB6 PSMC1 PSMC3 PSMC4 PSMD1 PSMD2 PSMD3 PSMD6 PSMD8 PSMD9 PSME3 PSME4 PSMG3 PSPC1 PTBP1 PTGES2 PTPA PTPMT1 PTPN7 PTPRF PTPRM PTRH1 PTS PUF60 PUM3 PUS1 PUS7 PUSL1 PXMP2 PYCARD PYGB QDPR QRFPR QSOX2 QTRT2 RAB11FIP1 RAB11FIP3 RAB11FIP5 RAB24 RAB27A RAB2B RAB33A RAB35 RAB3IP RAB5B RAB8A RAB8B RAB9A RABEPK RAC1 RAC3 RAD51C RAD51D RAD54L RAN RANBP1 RANGAP1 RAP1GAP RAPGEF6 RARA RASAL3 RASGRP3 RB1 RBBP8 RBKS RBL1 RBM12 RBM14 RBM15B RBM45 RCAN1 RCBTB2 RCC1 RCC2 RCE1 RDH10 RDH13 RDH14 REEP5 RER1 RERE RETREG1 REXO1 REXO4 RFC3 RFNG RFWD3 RGL1 RGL4 RGS10 RGS2 RHBDD2 RHOC RHOU RIDA RIMKLA RIOK1 RIOK3 RIOX2 RIPOR1 RIPOR2 RLF RLN2 RMDN3 RNASEH1 RNASET2 RNF113A RNF122 RNF126 RNF149 RNF167 RNF181 RNF19A RNF213 RNF220 RNFT1 RNFT2 RNMT RNPS1 RORA RPL10A RPL12 RPL13 RPL14 RPL17 RPL21 RPL28 RPL29 RPL6 RPL7 RPL7L1 RPL9 RPLP1 RPN1 RPP25 RPP40 RPS15A RPS19BP1 RPS26 RPS27 RPS28 RPS29 RPS4Y1 RPS4Y2 RPS6KA4 RPS6KB2 RPUSD1 RPUSD2 RRAGD RRAS RRM2 RRP1 RRP12 RRP15 RRP1B RRP7A RRP8 RRP9 RRS1 RSBN1 RSL24D1 RSPH3 RTL8A RTL8C RUVBL1 RWDD2A RXYLT1 S100A10 S100A6 S1PR1 SAC3D1 SAMD9 SARAF SAT1 SAT2 SATB1 SBK1 SCAF4 SCAMP1 SCAP SCD SCLY SCO1 SCPEP1 SCRIB SDCBP SDF2L1 SEC11C SEC13 SEC16A SEC31B SEC61A1 SEH1L SELENOI SELENOS SELL SEMA3E SENP7 SEPHS1 SEPHS2 SEPTIN11 SEPTIN3 SEPTIN6 SERF2 SERGEF SERPINB1 SERPINB6 SERPINE2 SET SETD4 SETDB2 SETMAR SF3B3 SF3B4 SFMBT1 SFXN4 SGPP2 SGTA SH2B3 SH2D1A SH2D3C SH3BGRL SH3PXD2A SH3YL1 SHMT1 SHROOM4 SIDT2 SIGIRR SIGMAR1 SIPA1 SIRPG SIRT5 SIT1 SIVA1 SKAP1 SLAMF6 SLBP SLC15A3 SLC15A4 SLC16A3 SLC16A5 SLC19A1 SLC20A1 SLC20A2 SLC25A10 SLC25A11 SLC25A20 SLC25A22 SLC25A23 SLC25A25 SLC25A3 SLC25A39 SLC25A44 SLC25A51 SLC29A1 SLC29A4 SLC2A14 SLC2A3 SLC2A4RG SLC2A8 SLC30A1 SLC33A2 SLC35B1 SLC35F2 SLC38A10 SLC38A2 SLC38A5 SLC39A14 SLC39A3 SLC43A3 SLC44A2 SLC4A7 SLC50A1 SLC52A2 SLC5A6 SLC66A3 SLC71A2 SLC7A1 SLC7A6 SLC8B1 SLU7 SMAD3 SMAP2 SMARCA2 SMARCA4 SMARCB1 SMARCD1 SMARCD3 SMG5 SMYD2 SMYD3 SNAPC4 SNAPC5 SNRK SNRNP25 SNRNP40 SNRNP70 SNRPD3 SNRPG SNRPN SNTB1 SNU13 SNURF SNX11 SNX19 SNX5 SOCS3 SORL1 SOS1 SP110 SP140 SPAG4 SPATA7 SPDL1 SPECC1L SPG11 SPHK2 SPINT2 SPNS1 SPNS3 SPRY1 SPRYD3 SQSTM1 SREBF1 SRF SRM SRP19 SRP9 SRPK2 SRPRA SRPRB SRRT SRSF1 SRSF10 SRSF2 SRSF9 SRXN1 SSH3 SSNA1 ST13 ST7 STAG1 STAG3 STAMBP STAMBPL1 STARD7 STAT2 STAT3 STAT4 STC2 STIMATE STIP1 STK16 STN1 STOML2 STRAP STT3A STUB1 STX16 STX2 STX4 SUPT16H SUPT3H SURF6 SUSD3 SVBP SYF2 SYNCRIP SYNM SYPL1 SYTL1 SYTL3 TACC1 TADA3 TAF1D TAF2 TAF6L TAGLN TANC2 TAP2 TARBP2 TATDN2 TAX1BP1 TBC1D15 TBC1D22A TBC1D31 TBC1D9B TBXAS1 TC2N TCAF1 TCAF2 TCEA2 TCEA3 TCEAL3 TCEAL8 TCHP TCP1 TDG TDP1 TENT5C TESC TESMIN TEX10 TEX2 TEX261 TFAM TFB1M TFB2M TFDP1 TFRC TGFBR2 TGFBR3 TGIF1 THBS3 THOP1 TIMCC TIMELESS TIMM10 TIMM22 TIMM23 TIMM44 TIMM8A TIMP2 TLCD1 TLCD3A TM6SF1 TMED9 TMEM109 TMEM116 TMEM123 TMEM134 TMEM138 TMEM140 TMEM143 TMEM147 TMEM156 TMEM165 TMEM167A TMEM167B TMEM17 TMEM177 TMEM185A TMEM205 TMEM208 TMEM219 TMEM237 TMEM43 TMEM44 TMEM45A TMEM50B TMEM59 TMEM71 TMEM9 TMEM97 TMPO TMPRSS3 TMPRSS6 TMUB2 TMX2 TNFAIP3 TNFSF14 TNPO1 TOE1 TOMM22 TOMM34 TOMM40 TOMM40L TOMM6 TOP1 TOR1A TOR3A TOX2 TP53INP1 TP63 TPP1 TPRG1 TRADD TRAF3IP2 TRAF5 TRAP1 TRAPPC2 TRAPPC2L TRAPPC4 TRAPPC6A TRIAP1 TRIB2 TRIM26 TRIM28 TRIM37 TRIM69 TRIOBP TRIP13 TRMT1 TRMT5 TRMT61A TRPT1 TSC22D3 TSEN2 TSHZ2 TSPAN17 TSPAN3 TSPAN31 TSPAN5 TSR1 TSR2 TSSC4 TSTD1 TTC27 TTC3 TTC32 TTC39B TTC39C TTC4 TTF2 TTL TTLL12 TTLL3 TTPAL TUBA1A TUBA1C TUBB TUBB3 TUBB4B TUBG1 TUBGCP5 TUFM TXK TXNDC5 TXNDC9 TXNIP TXNRD1 TXNRD2 TYW3 U2AF1 U2AF2 UBAC2 UBALD1 UBAP2 UBASH3A UBE2D4 UBE2E2 UBE2G2 UBE2H UBE2L3 UBE2M UBE3C UBE4B UBIAD1 UBL3 UBLCP1 UBN1 UBP1 UBQLN1 UBQLN4 UBTF UBXN1 UBXN4 UCHL5 UCK2 UFSP2 UGGT1 UHRF1 UPF2 UPK1A UPRT UQCR10 URB2 URM1 USP1 USP11 USP13 USP3 USP36 USP37 USP39 USP48 USP49 USP5 UTP11 UTP14A UTP15 UTP4 VAMP1 VAMP4 VAMP5 VARS1 VCP VCPIP1 VDR VEGFA VEGFB VIPR1 VKORC1L1 VLDLR VMA12 VMA22 VMP1 VNN2 VPS25 VPS26C VPS33A VPS33B VWA5A WASHC3 WBP1 WBP2 WDR1 WDR12 WDR13 WDR18 WDR26 WDR36 WDR4 WDR43 WDR46 WDR5 WDR54 WDR55 WDR59 WDR74 WDR77 WNT10A WSB1 XKR6 XPNPEP3 XPO4 XPO5 XPO7 XPR1 XRCC3 XRCC5 XRCC6 XRN1 XRN2 XTBD1 YARS2 YBX3 YEATS2 YIF1A YPEL3 YPEL5 YRDC YTHDF1 ZBTB25 ZBTB4 ZC3H11B ZC3H14 ZC3H3 ZC3H7A ZC3HAV1 ZCCHC12 ZDHHC14 ZDHHC16 ZDHHC8 ZDHHC9 ZFAND1 ZFAND2A ZFP36 ZFP36L2 ZFP90 ZMAT3 ZMPSTE24 ZMYM3 ZMYND19 ZNF14 ZNF142 ZNF160 ZNF189 ZNF207 ZNF277 ZNF337 ZNF358 ZNF394 ZNF395 ZNF419 ZNF428 ZNF430 ZNF486 ZNF511 ZNF518B ZNF548 ZNF549 ZNF558 ZNF581 ZNF593 ZNF598 ZNF615 ZNF668 ZNF671 ZNF682 ZNF69 ZNF696 ZNF75D ZNHIT3 ZNRD2 ZPR1 ZSCAN18 ZSWIM1 ZSWIM4 ZWILCH ZWINT
